Paper: PMC12019090
Source: Rummagene, which extracts columns of genes from supplementary tables. Genes are given as human symbols even where the study used another organism, and not in the table's order.

Column: 104556.nxml-Table_1-ID
Genes (9): CCDC81 CD200 NIPBL CRABP2 KBTBD2 ESYT3 MROH5 ABCG5 AKAP8L

Column: 104556.nxml-Table_1-Gene_symbol
Genes (8): ABCG5 CRABP2 NIPBL ESYT3 MROH5 CCDC81 KBTBD2 CD200

Column: 104556.nxml-Table_2-Gene_symbol
Genes (11): EHD4 NKG7 PPP2R5C CLMP SLC30A2 WNT11 CUX2 CDH24 ILRUN CEP131 TEC
